Paper: PMC10287828
Source: Rummagene, which extracts columns of genes from supplementary tables. Genes are given as human symbols even where the study used another organism, and not in the table's order.

Column: 18_2023_4830_MOESM9_ESM.docx-0-IFNa-specific
Caption: Table S2. List of IFNα- and IFNγ-specific integrated genes. (DOCX 24 KB)
Genes (37): AASS AMOTL2 ANAPC4 AUP1 B3GALNT1 B3GAT3 CCDC9 CDC7 CNTNAP1 DEPP1 DNAJB1 DNAJB9 GPR37 GTPBP2 HDAC7 HP HPR IRAK4 LPAR6 LRG1 MIIP NRSN2 OSGIN2 PGM3 PLCE1 PNPLA8 PSMD3 RAB1B SEMA4B SERPINA10 SLC9B2 SNAPIN SVIP TEAD4 TSPAN4 TTBK2 ZBTB42

Column: 18_2023_4830_MOESM9_ESM.docx-0-IFNa-specific_2
Caption: Table S2. List of IFNα- and IFNγ-specific integrated genes. (DOCX 24 KB)
Genes (39): AKAP7 ANKFY1 APH1A AZI2 BAHCC1 C4orf33 CD164 CDK18 CMTR1 DUSP16 ECHS1 FYCO1 GRWD1 HAX1 HNRNPD IFI44L KMO LTBR MX2 NADK NT5C3A NUP160 OASL PLEKHA4 PPP2R2A PSAPL1 RAD9A RBBP6 RRAS SCARB2 SNX3 SNX6 STARD4 STX7 TCF7L2 TMEM62 TNFSF10 ZFP36L1 ZNF620

Column: 18_2023_4830_MOESM9_ESM.docx-0-IFNa-specific_4
Caption: Table S2. List of IFNα- and IFNγ-specific integrated genes. (DOCX 24 KB)
Genes (30): BAZ2A BTC CAVIN2 CHMP5 CXCL10 CYBC1 CYP2J2 DCLRE1C EDEM2 EPSTI1 FMR1 GPR180 HERC5 IFI27 IFI44 IFIH1 IFITM1 KBTBD2 LAMP3 LRP10 RANGAP1 RASGRP3 RFC2 RSAD2 SRRM1 TRIM22 TRIM5 TRIP12 TXNL4B ZNF107

Column: 18_2023_4830_MOESM9_ESM.docx-0-IFNg-specific
Caption: Table S2. List of IFNα- and IFNγ-specific integrated genes. (DOCX 24 KB)
Genes (49): ABCB1 ASGR1 ATAD5 BCL6 C1orf198 C4BPB CAND2 CD63 CDIPT CFH CFL2 COQ8B CRKL CYP1B1 DDX23 DRC4 FKBP4 GBP5 GCLM GSTK1 HAUS3 HEATR1 HELB HSD3B7 KIF24 KIF2A LEPROTL1 LIMA1 LMO7 LRRC61 NEK8 NEURL3 NT5C2 PNISR PSPH RBM3 RNF115 SNTB2 SSBP4 STEAP4 SULT1C2 TCERG1 TGIF1 TLCD2 TMEM126B TP53BP1 WDR25 YWHAG ZNF670

Column: 18_2023_4830_MOESM9_ESM.docx-0-IFNg-specific_2
Caption: Table S2. List of IFNα- and IFNγ-specific integrated genes. (DOCX 24 KB)
Genes (17): BCL2L13 CIRSR DUSP10 IL15RA MAL2 MEIS1 NPTX2 NR3C1 OXSR1 PKIB PPA1 PSMA3 PSMA4 PSMA6 PSMB2 TXN XPO6

Column: 18_2023_4830_MOESM9_ESM.docx-0-IFNg-specific_4
Caption: Table S2. List of IFNα- and IFNγ-specific integrated genes. (DOCX 24 KB)
Genes (9): APOL3 CARD16 CXCL11 ENPEP FAS IL18BP KDSR MMAA UTRN

Column: 18_2023_4830_MOESM11_ESM.docx-0-gene
Caption: Table S4. List of IFNα- and IFNγ-common integrated composite genes with spacing between and orientation of GAS and ISRE sites. (DOCX 19 KB)
Genes (43): AIG1 APOL1 APOL2 APOL6 CASP1 CASP4 CD274 CFB CSF1 CTSO DTX3L GBP3 IFI35 IFITM3 IRF2 LGALS3BP MDK MVB12A MX1 MYD88 NCOA7 NMI PARP14 PARP9 PHF11 PLSCR1 PML PRRC2C RBM7 RIGI RIPK1 RNF213 RPS6KB2 SERPIND1 SHISA5 SMG1 SP110 SPTBN1 STX17 TRIM69 UBE2L6 USP18 ZC3HAV1

Column: 18_2023_Article_4830.pdf-12-Unnamed_2
Genes (5): DDX23 GCNT3 IPO8 MTPN RAD1

Column: 18_2023_Article_4830.pdf-12-Unnamed_3
Genes (7): AGFG2 PSMB3 SERPIND1 SMG1 SMPD1 UBE2D1 ZNF24

Column: 18_2023_Article_4830.pdf-12-Unnamed_4
Genes (5): FGL1 HPX SERPING1 SHC2 STAT1

Column: 18_2023_Article_4830.pdf-12-Unnamed_5
Genes (6): CUTA FGA MAN1A1 RIPK1 STAT2 TOP1

Column: 18_2023_Article_4830.pdf-12-PRRC2C
Genes (5): BTN3A3 KDSR OPTN PANX1 ZC3H7B

Column: 18_2023_Article_4830.pdf-13-CREBRF
Genes (7): EFNA1 ICAM1 IPO8 IRF1 PROS1 SERPING1 SOCS3

Column: 18_2023_Article_4830.pdf-13-APOA2
Genes (7): ASAP1 C5 IFI35 NAMPT PDE4D SERPIND1 VTN

Column: 18_2023_Article_4830.pdf-13-ADAR
Genes (7): APOL6 CCND1 DTX3L HLA-E NMI STAT1 STAT2

Column: 18_2023_Article_4830.pdf-13-CASP8
Genes (7): DDX60 ETV7 IFIT2 MX1 OAS2 PARP14 RIGI

Column: 18_2023_Article_4830.pdf-13-APOL6
Genes (7): DTX3L HLA-E ICAM1 IRF1 SOCS3 STAT1 STAT2

Column: 18_2023_Article_4830.pdf-13-DDX60
Genes (7): ETV7 GBP3 IFI35 IFIT3 PARP14 SP100 TMEM140

Column: 18_2023_Article_4830.pdf-13-ADAR_1
Genes (7): CASP8 DDX60L IFIT2 RIGI SOCS1 TAP2 USP18

Column: 18_2023_Article_4830.pdf-13-CCND1
Genes (5): IFIT5 ISG20 OAS1 TRIM44 XAF1

Column: 18_2023_4830_MOESM10_ESM.docx-0-common_genes
Caption: Table S3. List of IFNα- and IFNγ-common integrated GAS, ISRE and composite genes. (DOCX 19 KB)
Genes (43): A2M AGFG2 AGT ANXA2R APOA2 ASAP1 ASXL1 BCL6 BCLAF1 BOD1 BPNT2 BTBD1 C19orf12 C1RL C1S C2 C4BPB C5 CREBRF CUTA DDX23 DEK DPAGT1 EFNA1 FANCI FGA FGB FGL1 GADD45B GCLM GCNT3 GEN1 GNB2 H6PD HABP2 HIPK3 HLA-E HNRNPR HPX ICAM1 INTS10 IPO8 IRF1

Column: 18_2023_4830_MOESM10_ESM.docx-0-common_genes_1
Caption: Table S3. List of IFNα- and IFNγ-common integrated GAS, ISRE and composite genes. (DOCX 19 KB)
Genes (43): LSR MAFF MAN1A1 MAPKAPK3 MED16 MITD1 MTPN NAMPT NFKB2 NFKBIZ NNMT NUCB1 OSMR PDE4D PLEKHB2 PROS1 PSMB3 RAB27A RAD1 RAP1A RBM42 RBP4 SCN9A SDSL SEPHS2 SERPINB1 SERPING1 SHC2 SKI SLC25A18 SLC7A2 SMPD1 SOCS3 SSBP4 STAT3 TCIRG1 TNFAIP1 TOP1 UBE2D1 VTN WSB1 YPEL2 ZNF24

Column: 18_2023_4830_MOESM10_ESM.docx-0-common_genes_3
Caption: Table S3. List of IFNα- and IFNγ-common integrated GAS, ISRE and composite genes. (DOCX 19 KB)
Genes (40): ACOT7 ACSL5 ACY3 ADAR AIDA AP5Z1 B2M BATF2 BTN3A1 BTN3A2 BTN3A3 C5orf15 CASP7 CASP8 CCND1 CEACAM1 CMPK2 CYTH1 DDX60 DDX60L DNAJA1 DNPEP ERAP1 FAM111A GBP1 GNA13 GNB4 GSDMD IFI6 IFIT1 IFIT2 IFIT3 IFIT5 ISG15 ISG20 KDSR LAP3 MOV10 NAPA NEDD1

Column: 18_2023_4830_MOESM10_ESM.docx-0-common_genes_4
Caption: Table S3. List of IFNα- and IFNγ-common integrated GAS, ISRE and composite genes. (DOCX 19 KB)
Genes (41): NOD1 OAS1 OAS2 OAS3 OGFR OPTN OTUD4 PANX1 PARP10 PCNA PNPT1 PRKD2 PRRG4 PSMB10 PSME1 RBCK1 RBM43 RPS12 RTP4 SAMD9 SEC16B SLC15A3 SLFN12 SMARCA5 SOCS1 SP100 SP140L STAT1 STAT2 TAP1 TAP2 TAPBP TAPBPL TMEM140 TRIM14 TRIM26 TRIM44 USF1 XAF1 ZC3H7B ZFYVE26

Column: 18_2023_4830_MOESM10_ESM.docx-0-common_genes_6
Caption: Table S3. List of IFNα- and IFNγ-common integrated GAS, ISRE and composite genes. (DOCX 19 KB)
Genes (43): AIG1 APOL1 APOL2 APOL6 CASP1 CASP4 CD274 CFB CSF1 CTSO DTX3L GBP3 IFI35 IFITM3 IRF2 IRF9 LGALS3BP MDK MVB12A MX1 MYD88 NCOA7 NMI PARP14 PHF11 PLSCR1 PML PRRC2C RBM7 RIGI RIPK1 RNF213 RPS6KB2 SERPIND1 SHISA5 SMG1 SP110 SPTBN1 STX17 TRIM69 UBE2L6 USP18 ZC3HAV1
